Paper: PMC13522175
Gene lists read by software from the paper's tables and supplementary files (Rummagene). Names were converted to human gene symbols, whatever the organism studied; row order is not kept.

Column: Table1.xls-Table_S3-Unnamed_2
Genes (73): ACLY ADIPOQ ANXA2 ANXA7 APOC2 APOC3 CALML5 CAPN2 CASP14 CLN5 CPNE3 CPPED1 CSF1 CSTB CTSG DCBLD1 DLAT DMTN DSG1 DSP F11 F9 FBLN7 H2AC4 H2BC12 H3C1 H4C1 ILF3 ITIH5 JAG1 JUP KPLCE KPRP KRT14 KRT16 KRT17 KRT5 KRT6A KRT6B KRT86 KYAT3 LORICRIN LTA4H LTBP2 MEP1A MGP NECTIN2 NTRK3 PDGFB PGAM1 PIP PLA1A POSTN PRB4 PRDX1 PSMB9 RAB7A RAN S100A7 S100A8 SERPINA12 SERPINA5 SERPINB3 SLC4A1 SPINT1 SPP1 SRI TGM3 TUBA1B TXN UBA1 UBB UBE2V1

Column: Table1.xls-Table_S4-Table_S4_Information_of_antibodies_used_in_this_study
Genes (7): COL1A1 CSTB DLAT F11 GAPDH PRB4 PSMB9

Column: Table1.xls-Table_S8-Unnamed_2
Genes (11): ANXA2 DSG1 DSP JUP KRT16 KRT5 KRT6A KRT6B LORICRIN S100A7 UBB

Column: Table1.xls-Table_S10-Table_S10_Pearson_correlation_analysis_between_key_proteins_and_lung_function
Genes (6): CPPED1 CSTB DLAT F11 PRB4 PSMB9
